Gene lists read by software from the paper's tables and supplementary files (Rummagene). Names were converted to human gene symbols, whatever the organism studied; row order is not kept.

Genes (290): CCNL1, FPGT, NEXN, MBNL1, SPP1, RBM41, NKTR, PLAUR, ARID4A, ZFP37, AKAP9, NFAT5, BRCA2, TMED5, ITGA7, NIPBL, TM7SF2, ZFC3H1, CBX3, SLK, HMCN1, EBF1, TTC14, CCDC88A, DDX46, XRN1, SRD5A1, UGGT2, RBM12B, SMC4, SGO2, CCDC126, DYNC2H1, SSB, ZNF569, LUC7L3, ZNF570, ADGRD1, PI15, LAMC3, PUS7L, KRR1, CCDC66, MATN2, CYP11A1, ZFP14, ZNF568, MMP11, CHD9, SYNE2, GOLGA4, CUL5, MMP9, ZGRF1, FBN2, DBF4, PARP16, ROCK1, BLTP1, MFN1, SLTM, UFL1, TERF1, PNISR, SREK1, FRA10AC1, RO60, RAB11FIP2, INTS2, SWT1, NR2F2, SUSD4, AMACR, TRMT13, BMP7, SMC5, TBK1, ITGB8, N4BP2, NBEAL1, SLC7A11, LGALS3, CETN3, ABLIM3, RSRC2, MFAP4, ZBTB11, DEK, CCAR1, EMC2, FAT4, ALMS1, AHI1, PCNX4, BTBD8, ZNF567, POLK, CEMIP, CHORDC1, ADGRL1, CWF19L2, CADM1, RICTOR, LEP, ANKRD12, LIN7C, RESF1, ANK3, KIF3A, VPS13A, C3, PHIP, SNX10, BBS12, ZNF248, FST, PRKG1, AGO3, ARHGAP28, ACTA1, CA2, SMC6, SEMA3D, MYSM1, NTN4, COL8A2, ESCO1, KIF5B, YTHDC2, KNL1, SENP6, NUDT13, LMO2, G2E3, BDP1, NTN1, MIER1, TECR, GULP1, RIF1, CWC27, KLHL28, CASP8AP2, IGFBP3, CLHC1, ODF2L, SRSF11, DZIP3, MYOC, DNAJB14, CLK4, TMEM26, COLEC12, MANEA, IGSF3, HSPB7, NTS, PRPF39, TMF1, SMOC1, ZNF654, ROCK2, ITPR3, CD2AP, KCNT2, NSRP1, C5orf24, STXBP3, MAP1LC3C, DOCK4, STC1, ARL5B, EEF2K, SRFBP1, IFT81, KMT2E, MAN1A2, CCDC158, MAOA, CCL5, OSBPL8, CDH24, REV3L, CCDC136, CEP135, PRPF38B, COL4A6, FRAS1, ZNF260, SCAF11, CEP162, ANKRD6, ZNF292, ETAA1, ZNF84, ARAP2, TAX1BP1, WWC1, BIRC3, SEC62, ZNF638, ADGRG2, ZNF518A, KTN1, ARHGAP5, USP45, HYCC1, THY1, PAXBP1, ZNF782, ZNF25, CENPE, FAM76B, NBN, PLA2G4A, LPAR1, PCDHGA2, BAZ2B, ABHD18, NIN, ZNF711, MYEF2, MZT1, MAP3K2, IFT74, ZC2HC1A, PGAP1, MS4A8, FSD1L, GJC1, U2SURP, ZNF644, LRRCC1, TEX15, CXCL6, ZBTB41, TRIP11, ADAMTS6, SLC4A7, SKIL, PEX13, C1D, CNTLN, NEMF, PIBF1, ACAP2, PRKCI, GLIPR1, ATAD2, LRRC40, NEGR1, CENPF, ATRX, CCDC171, TPR, SMC3, SCAPER, DTWD2, RPAP3, CEP290, CEBPZ, TWF1, CENPC, NAA16, ARL6, CCDC186, JMJD1C, KDM7A, MRPL1, TRPM7, C21orf91, GCC2, CHD1, ARID4B, CEP57L1, GCFC2, ZNF624, ESF1, ATAD2B, LRCH2, IGSF9B, KRT80, HEY1, OGT, PPIG, OXR1, RNPC3, ABCB1, CLK1, TAF1D
Column: Table_6.XLSX-LncRNA-gene_name
Caption: The annotated information on target genes of DElncRNAs are shown in **Supplementary Table 6**  Click here for additional data file

Genes (49): CNTLN, ANKRD12, SMC3, ESF1, ADGRD1, PPIG, ESCO1, SMC4, ABLIM3, MMP9, ROCK1, RIF1, ZNF570, NTS, N4BP2, FSD1L, ABCB1, NSRP1, AKAP9, BDP1, BRCA2, ODF2L, CLK1, KTN1, LAMC3, MS4A8, SGO2, COLEC12, FST, CA2, CEP290, TRIP11, BBS12, BMP7, CCDC88A, KRT80, PIBF1, CENPE, ROCK2, CCDC186, CEMIP, CWF19L2, GOLGA4, MATN2, KNL1, SEMA3D, CLK4, ATRX, C3
Column: Table_5.XLS-Supplementary_Material_5_The_an-Unnamed_1; Table_2.XLS-Supplementary_Material_2_The_in-Unnamed_1
Caption: The annotated information on DEGs is shown in **Supplementary Table 5**  Click here for additional data file

Paper: PMC9449347
